Gene lists read by software from the paper's tables and supplementary files (Rummagene). Names were converted to human gene symbols, whatever the organism studied; row order is not kept.

Genes (131): FKBP5 ASPN ANK2 PAK3 KLK12 SOX11 NLGN4Y ADAMTS3 IGF1 CD38 CFHR3 PLN EIF1AY SAMD14 GALNT14 RNF186 CCL17 PRSS21 FLT3 TUBB3 HSPA4L P2RY12 EDN1 ADGRG4 COL10A1 GDNF OR7D2 MMP9 RUNDC3B EPHA3 LCN6 CTSK PPP1R14D HLA-DQB1 SACK1D CCL13 ALB HAPLN1 CTHRC1 IKZF3 EDA2R GPR171 FCRL5 AIM2 MEOX1 HTR2A SOX7 SPOCK1 PDE6A CCL19 PDE1A SLC1A3 IGFBP6 CPXM2 CXCL13 B3GNT6 NLRP2 IL13RA2 CLEC4G COLEC10 CHRM2 GRP DPT GZMK TAS1R1 COL17A1 FRZB PCBP3 SUSD5 P2RY10 TM4SF5 ZFY GBP5 COMP ATP6V0A4 FST FAP CD19 CXCL9 ITGBL1 IL10 FAM153A SPINK1 SMOC2 HLA-DQB2 CLRN3 MS4A2 FZD10 RIMBP2 IGFBP3 F8 VWCE PCSK2 SUCNR1 IGFL2 TBX18 CD177 STMN2 CPA3 GHRL RARRES1 RPS4Y1 EDN3 CCN5 DHRS9 TRAT1 SAMSN1 NPY1R CTSG UTY CXCL10 TDO2 CD200R1 PKD1L2 CDH3 SERPINA9 CHL1 CMA1 FCRLA NELL1 DDX3Y PCDH19 P2RX5 CXCL11 COL14A1 FBLN2 GJB3 PMCH OLFML2A SCGB3A2 PDGFD
Column: Data_Sheet_3.xlsx-Human_DEGs-geneName
Caption: Click here for additional data file

Genes (107): SLC16A10 ALOX15B FOSL1 PTX3 HAS1 FXYD4 MT1M CSPG5 GFPT2 ADARB2 CLEC4M ABCA3 PCK1 SEMA3G SLC6A1 HAS2 HS3ST2 ATF3 RGS16 HOXB8 OSM MATN3 MEOX1 SLC25A18 LYPD5 EREG CD274 FOSL2 SOCS3 IL33R CDH19 MPPED2 AREG ZFP36 GPR4 FRMPD4 CDH10 SSH1 LRRC38 CSF3 ALPL CDKN1A NETO1 S100A12 IL6 MT2A MT1E TNFRSF12A FAM107A FOSB TRIML2 IL1B ARC CXCL3 PGC ITPKC PITX2 HMOX1 SFRP5 GRIN2A HOXB3 TCIM KCNG3 NFIL3 PITPNM2 SLC2A3 DBP RELN SLCO4A1 STC1 NR1D2 SLC6A14 DMBT1 FGA SLITRK3 LDHC NMU LIPG PER3 RND1 C8A TF XIRP1 MUC5B NUAK1 SAMD14 NEU4 HOXA3 TEF HP THBS1 SNAI1 CEMIP2 DUSP5 FCAR NHERF4 HUS1B FYB2 NPPC SERPINE1 MMP19 AFF2 DDIT4L CST2 GADD45B KLHL14 MICAL2
Column: Data_Sheet_1.xlsx-DEGs_of_IPF-geneNames
Caption: and “HIF-1-signaling pathway” (Figure 1E). More information on IPF DEGs analysis was shown in **Supplementary File 1**  Click here for additional data file

Paper: PMC8564051
